Gene lists read by software from the paper's tables and supplementary files (Rummagene). Names were converted to human gene symbols, whatever the organism studied; row order is not kept.

Genes (1272): HAUS8, EXO1, ANKRD53, PGAP4, B3GNT7, MRPL12, EEA1, VANGL2, EBF3, ARL9, FXYD1, GAPDH, HSPB6, RPP25, ABCA6, LSR, AKAP12, LIN7A, EPAS1, H2AC17, RUVBL1, PLAAT5, LCK, BCL11A, RANGAP1, P4HB, CAV2, TMEM158, GLRB, TRIM65, TROAP, FOXN3, MIIP, MTHFD1L, RANBP1, LRFN4, FAAP24, WDR4, CDCA7, CLDN3, AOC3, JTB, ECI2, PFKFB1, FBXL17, FRMD1, C1QTNF7, IL6ST, PKP3, CITED2, ARHGAP22, CCNB2, PLAUR, PRRT4, LIPE, ADRB2, KIF20A, TXNIP, PKM, PHLDB2, DDX49, CDKN2A, NKAPL, ASAH1, CDKN2D, NIPSNAP1, NCS1, MGLL, MAPK10, ADH1B, NCAPG, TUBA1C, MYO1G, ADAMTS14, OTX1, AP1M2, STS, LARGE2, LNPEP, CDC25A, RRS1, TRPM2, CEP131, UNC13D, CIP2A, SLC50A1, GINS1, CIDEA, PLEKHO1, ADIPOQ, H3C4, SLC19A1, SAMD10, CA4, SLC11A1, RPL39L, RAD51AP1, STAP2, SH3BGRL2, CDT1, TAP1, FERMT2, GPRIN1, LEPR, GALK1, XRCC2, PKMYT1, NOP16, TRIP13, KIF15, PTK7, STIP1, PAXX, ACSL1, MKI67, SNRPC, PIF1, CLSPN, CD27, COL22A1, TDO2, TMEM132C, S100A2, MMP7, HGH1, KNL1, WDR62, GPR19, PSMC4, CD24, FAM241B, UNC5B, ISG20, ABHD17C, FANCI, KRT8, HJURP, MEX3A, ARF1, MTURN, RHEBL1, CENPK, TTYH3, MRPS12, ALDH2, ECHDC3, MLXIPL, FLVCR1, ABCC6, CDCA3, SNRPA1, ETFDH, CSK, SC5D, SAC3D1, LSM4, CHI3L1, CRY2, SOX12, DNAJC9, LY6E, TK1, SCT, PNPLA2, RGS19, VPREB3, QPCT, RCN3, ABCA9, TEDC2, LSM7, PLN, TRAF2, MAD2L1, ZC3H3, ETV7, THRSP, TBCB, AFF1, PPP1R14B, CCDC85A, ARTN, TTLL4, CKS2, RRM2, GJB3, AR, ITGAX, TAPBP, FBN3, TMEM63B, CBLC, PYCR3, ANGPTL5, NMT2, BAIAP2L1, HOMER3, DPH2, CD86, CDC25C, PRKX, POLD1, CABLES2, SOCS1, SDF2L1, PCCA, COBLL1, KDF1, KIF18A, MECOM, PDGFD, CEMIP, RHPN1, SAPCD2, FGD1, GMDS, MRPS34, ACTR3B, COL10A1, HSD17B13, TLCD1, ALDH6A1, MXD3, CCT3, TMEM79, FJX1, FAXDC2, DHDH, ZNF598, SNX22, CPED1, CENPE, ADCK5, CALHM6, VPS72, COXFA4L3, SBF2, PDE7A, FOXO1, KRT81, UBE2C, MMP14, PRR19, TLN2, NAT14, PAFAH1B3, HSDL2, P4HA3, CHAF1B, MMD, DENND4C, TTK, KRTCAP3, HNRNPAB, PALMD, IL18, DLGAP5, CHURC1, ENTREP3, UTRN, CEP68, RCC2, LLGL2, MCM6, TNS1, H2BC5, MND1, CAV1, GPD1, CAPG, TYMP, ADHFE1, ESM1, PDK2, LDHD, PARVA, HMMR, SEM1, PTGER3, KRT7, IBSP, RDH5, ISG15, CACNA2D1, KATNAL1, ELOVL5, KIF4A, TOR3A, ELMOD3, RASGRP1, DNMT3A, LRRC59, LAMTOR2, GALNT15, SLC25A39, RBP4, SIK2, TRIM46, SLC22A3, STXBP1, PEX11A, CCDC167, CARMIL2, BIRC5, COMTD1, NPR1, APOBEC3B, ACER2, DSN1, HPDL, ADM2, ABCA8, CDK5R1, PLK1, SH3BP1, RETREG1, MYZAP, SLC35A2, JMJD4, CRB3, MCM4, PFKP, TRDN, PILRA, HYAL3, GFUS, PTMA, GPR34, ADRA1A, NMU, DGAT2, KIFC1, C1orf35, ZWINT, DIPK1A, ABCC9, APOB, ZWILCH, IKZF3, RPN1, SUCLA2, CAVIN2, POLR2H, SCRIB, CXCL9, MFSD12, KLF15, SLC38A5, MAP3K20, PITX1, C2CD4D, SNRPG, CHRDL1, B4GALT3, DOCK11, PCNA, AURKB, THOC6, NPM3, CPA1, HMGA1, SACK1D, PFDN6, FHL5, AUNIP, SLC16A7, PLPP2, RETSAT, RELT, MANF, KIF14, GINS4, PLAU, CMBL, MAPK15, WNT6, HIF3A, SF3B4, CALR, CXCL10, GPD1L, PLOD1, SH3D19, SPTBN2, INHBA, PIM2, NOD2, TYMS, ALDH1L1, SNRPD1, CENPU, ARPC1B, SCN4A, PANX2, DEPDC1, SPHK1, FAM110A, DYNC2I2, CXCR4, RTN4R, PCSK1N, FABP4, KCNN4, TMSB15A, RBP1, PTPN21, TMEM37, BTD, BHMT2, NT5DC2, LTB, AKR1C1, DDX11, TMEM252, KRT19, PTPN7, H2AC25, GBE1, TACC3, PPIB, NME1, RPP21, YIF1B, CTHRC1, CRELD2, KCNIP2, EBP, COTL1, ARHGAP39, CD302, SH3BGRL3, KLHL31, POP7, ACADL, DTYMK, ESYT1, H4C5, LILRB4, DONSON, PRKAR2B, CKAP2L, CCNE1, PFKFB3, KRT16, LMNB2, PLK4, FHL1, H2BC17, TRAIP, SPTBN1, TMEM97, NFIA, VAX2, CHST11, SLC52A2, BAX, ALYREF, SECTM1, TMEM54, CHAF1A, ALPK3, LRRC45, GABBR2, TMTC1, ASF1B, CDCA5, F8, MUC5B, PARPBP, GLYAT, HMGB3, ATAD3A, IDH2, PLAAT3, PCK1, DDR2, BAIAP2L2, PYGM, SEPTIN3, CLEC5A, KRT86, HAGHL, OIP5, CASQ2, RNASE4, PPP4C, AARD, RTKN, ESPL1, PRR11, LSM2, HASPIN, MELTF, DMRT2, GINS2, TMSB10, CCNA2, FFAR4, ADRB1, ADAMTS5, PPAN, C21orf58, MAGED1, DEF6, ZNF106, ADAM19, FOXP4, GEN1, H2BC12, PSRC1, SMG5, RGS22, POLE2, NEK2, MRAP, FLAD1, SSTR1, PRELID3A, MPDZ, BOLA1, COLGALT1, CDCP1, LDB3, RBBP8NL, PAK4, SLC25A16, PDE8B, CAT, E2F2, GABARAPL1, LRRN3, ATOSA, CHST6, SFN, ACSS3, HADH, MYCBP2, ANAPC11, EDNRB, COA6, EXOSC4, POP1, HLA-DOB, PUF60, BOP1, MIF, ARPC5L, MAST4, SLC25A19, LEP, CLIC3, RFTN2, PPP1CA, SPOCK2, LPL, ECE2, ANGPTL8, SLC2A6, MICU3, SAP30, FSCN1, TNFRSF4, DIXDC1, TOP1MT, SACK1H, LAG3, CDK5, CXCR3, RASSF7, RHOBTB3, TNFRSF13C, AURKA, FNDC10, BUB1, HMGB2, IRF7, EFNA1, COL25A1, ISG20L2, DEPDC1B, CBX2, ANGPTL1, TONSL, RASAL1, CDC45, DIRAS1, SAMD8, OR2B6, MTFP1, H2AC7, RFLNA, GYG2, CCR7, SLC25A22, PUSL1, HRC, KRT23, E2F3, RCC1, TRIM59, CIT, GYS2, SLC16A3, B4GALNT3, RIPK2, C14orf180, PRSS22, MCM7, IER5L, TIGD5, FOXK2, CTLA4, SEMA7A, PECR, MIS18A, PSMG3, SETD7, KL, ABHD15, PDIA4, CNIH2, TK2, GPR146, SMCO4, SLC12A8, SLC6A9, KIF23, PTPRB, ABCA1, CPEB4, TEK, FBXL6, APBA2, IHO1, INAVA, GNG12, RXRG, PTEN, ABLIM1, STOX1, RABIF, CEP55, RIPPLY3, LPAR2, RBM38, CD7, MTMR10, GPC2, GABRE, CD2, WASF3, SDC1, MAGOH, ARHGAP20, KLB, IKBKE, SLC2A1, CDCA2, PRAME, AVPR1A, ILF2, FANCD2, EBF1, PDK4, PLIN4, ACACB, CCDC158, CKMT2, ORC6, NUAK2, COPE, PRXL2A, TMT1A, PBK, MRGBP, MCM5, ATP1A2, CDCA4, SLX9, MELK, SELENOP, ABHD6, RPUSD1, BLM, MOGS, SRC, EDN2, FOXM1, TIMELESS, NOP2, BCL2L12, POLR1G, DTL, CCNB1, NUP210, CDCA8, SNRPB, NOVA1, TMEM238, HLA-A, KIF18B, CTXN1, FAM47E, CILP2, TTLL12, BTNL9, CHTF18, MMP9, PDE3B, SLC39A4, SLC10A6, MVD, PNP, ASPM, DSEL, PPM1G, LRFN1, PRSS27, TIMP4, TBX15, ATP6V0B, CYB5A, TNFRSF9, UBE2T, ITSN1, ZEB1, SOX4, HK3, MCM10, ST14, CLIC5, CDC7, MRPL14, LYPD1, SGK2, PDE11A, RTKN2, NOSTRIN, MDK, CES1, PLEK2, C1QTNF6, ITGA7, TP53BP2, FAM89A, C5orf46, TNFRSF12A, MAP4K1, AOC2, PRSS8, PTP4A3, ARHGEF19, RGS5, SORBS1, DMXL1, ACO1, FZD4, LIMCH1, LAMP3, ABCD2, HEPACAM, SMPDL3B, SLC39A7, ARHGAP11A, IFI6, SLAMF8, CD6, SMARCA4, KLRG2, ACVR1C, KAT2B, DMD, ITGA1, IRAK1, TM7SF2, GZMB, ACSM5, RASD2, TMEM245, EVPL, ASPH, LRIG1, MCM2, BYSL, HLA-DQA1, LRRC61, SAMD1, THRB, KIAA1549L, PGAM5, TOMM40, SQLE, RNF157, B4GALNT4, CTSV, CDK1, GALE, ABRACL, SPINT2, HLA-DQB1, SPINDOC, AHNAK, CHEK2, FAH, ADGRL4, TEAD4, LAMA2, RAD54L, EFNA4, RGS10, CENPW, ORC1, SLC25A20, AKR1C3, LMNB1, KCTD5, BICDL1, RASGRF2, LDB2, FAM13A, CDC14B, KIF11, ALDH3A2, HNMT, LIG1, SCNM1, CIDEC, CFL2, UHRF1, SKA1, BCL2A1, AGTR1, EME1, DEFB132, NKX2-5, CCL5, CCNQ, PUS1, DDX39A, PRCC, SCD, H2AC20, HAPLN3, HOGA1, CHPF, RHBDF2, CENPM, ST3GAL4, PACSIN3, MARCKSL1, CALCOCO2, PLXNA4, STBD1, APBB2, ESRP1, FEN1, PFN1, SGCG, CD19, FOXP3, ACOT7, SKA3, SLC14A2, EFNA3, AP1S1, F12, BAMBI, PSMB4, C1QTNF9, PSME2, EPHB3, TRAF3IP3, SHMT2, POLA2, TAP2, ZBTB12, CPEB2, ANLN, TOP2A, MYOM1, TCF3, CRHBP, TCL1A, FKBPL, PYCR1, TOMM34, NIPSNAP3B, TNFRSF18, PRIM2, NRTN, RAB25, DRAP1, SIRPG, SYNE3, RAD51, CD72, EZH2, DERL3, CA3, YDJC, CHEK1, CHRNA5, DMGDH, NFKBIB, MAZ, ARHGEF39, PAQR6, ACSS2, KCNG1, COL1A1, DNAJB11, TRAF4, COL9A3, MAD2L2, COL6A6, KLHDC1, CDC6, NR2C2AP, CD36, SLC35G2, RACGAP1, HSPB7, CLMP, ADRM1, NR3C1, EPB41L4B, TMED3, SSX2IP, IQGAP3, PIMREG, SDS, POC1A, DKC1, PCLAF, LAD1, ADH1C, LIFR, COMP, TCF19, TRARG1, CFL1, TIGIT, HES6, CDC25B, PLOD3, TEAD1, LRWD1, SP140, HENMT1, DLX5, SOX5, EBF2, HYOU1, SLC17A9, TRIM47, PTTG1, GIPC1, COL11A1, ASPA, ITGB2, MMP13, PLSCR4, ALG3, FYCO1, POLK, IGSF9, SPX, CD5, KLF9, VARS1, SERINC1, CCDC137, SLC19A3, BRIP1, YARS1, C8orf76, LGALS12, ZNF296, ZNF469, SSR4, CLCN2, CADM2, TACC1, GPAM, CTPS1, TGFBR3, PCYOX1, KREMEN2, WDR76, CDH3, INCENP, MYCT1, SPC24, DDIAS, AQP7, FCGR1A, PRR7, SLC33A2, ADH1A, SPC25, AKR1C2, NACC1, AIM2, ANTXR2, PACSIN1, RCOR2, MCOLN2, NUF2, ZNF25, TSEN54, C6, OSCAR, PODXL2, CXCL13, RELB, SLC7A10, SH2B2, MCM3, STIL, RFC4, S100A14, GNAI1, SLC7A5, FOXD1, RNF180, TMEM135, TAGLN2, ARSI, SMOX, MAOA, NDC80, SGO1, BNIP3L, CKAP4, ACADSB, MYBL2, AASS, KPNA2, DPP3, PSMB9, LVRN, ACOX2, UQCC2, RHNO1, CORO1A, HDGF, CD300LG, FITM2, LAPTM4B, NCAPD2, PRDX4, PREX2, NUDT1, ABLIM3, DAPP1, TMEM132A, CYBA, APLP1, ALDH18A1, ADGRF5, TMCC2, RNF125, SLC2A4, YPEL2, SLC4A4, IGF1, GHR, ADAMTS4, UBE2S, CYP4B1, BARD1, DOK3, SPIB, SBK1, ECM2, E2F7, S100A11, GMIP, LAGE3, GPR84, SPP1, ZBTB16, HOXC13, KCNAB1, POLQ, RRP1, HCAR3, CLDN4, ABTB2, CENPF, LTA, PLPP3, HSD17B6, CD3D, RAMP1, NATD1, NAALAD2, KIF2C, CTSD, NAA10, RBMS3, RUSC1, PDE2A, EIF4E3, TRIM11, MTFR2, EIF5A, SYNPO2, UCK2, CDO1, MAPK8IP2, MTHFD2, SERPINH1, TICRR, ZSWIM4, LRRC2, FILIP1, TSPAN33, IL2RG, FBXL5, HOXC11, PLEKHG4B, BAK1, RECQL4, POLI, GTSE1, MYOC, SH2D2A, NDNF, EPCAM, CCN4, CALCRL, MMP3, CENPO, MFAP2, SNX20, PPARG, H2AZ1, MOCS1, ARHGEF6, P2RY6, TMEM47, HSPA12A, BGN, DNAJB4, FBXL19, ALDH1A1, STEAP4, FNIP2, NCAPH, FANCG, DNPH1, UQCC3, PRC1, TRABD, CRYBG3, TUBB, LIMK1, FAM149A, H2AX, JPT1, SCX, TMEM170B, CEP126, FAM162B, RFC2, SCO2, SFT2D2, ZBP1, CCNG1, PLPP4, LIMA1, TPI1, KIFC2, SIAE, RIBC2, KIF22, CLDN7, HELLS, FANCA, CENPH, IL21R, PHLDA2, NUSAP1, FGF10, SYNJ2BP, TRIM23, KIF24, LRP8, PARD3B, NICOL1, ANKRD40, ADAM8, CENPA, GPLD1, LPCAT1, PDCD1, SNRPE, ADAMDEC1, NAXE, PAQR4, B4GALT2, CYBRD1, GJB2, E2F1, USP53, SPAG5, PPP1R35, HCAR1, HPRT1, PLIN1, TPX2, PDZD2, SHCBP1, OCIAD2, KCNK5, IL4I1, STMN1, KRT6B, SERPINE2, HR, ITIH5, RNASEH2A, HCAR2, MRPL9, SNTB2, CALML5, FGF2, SLC25A18, MMP1, REEP4, CENPX, MYDGF, TLR3, SLC35F2, CHAC1, CDC20, NEIL3, FAM241A, SPINT1, PGAP6, PFDN2, GLDN, RMI2, FAM111B, PRKN, FCGR3A, BUB1B, DNMT1, KIF26B, E2F8, CLSTN2, PPP1R1A, LIMD2, CAPS, C2CD2, ZMYND19, GRK3, CDKN3, NECTIN4, MMP11, SASH1, HLA-F, KDR, ANO6, PLIN5, NFKBIE, KNTC1, VEGFD, TUBB3, CDK2AP1, DUS1L
Column: Table4.XLSX-Table_S2-Table_S2_A_list_of_1275_DEGs_significantly_correlated_with_cuproptosis_metabolism
Caption: Click here for additional data file

Genes (38): TIMP4, TLCD1, C1QTNF6, PLEK2, PRELID3A, PDE2A, SMPDL3B, FOXD1, NRTN, FRMD1, PODXL2, HSPB7, CA4, IL18, RASD2, SDC1, EPCAM, ARPC1B, RASGRP1, ADM2, SBK1, FOXP4, HSPB6, CA3, H2AC17, CHPF, CDK2AP1, SEPTIN3, KRT16, AGTR1, GJB3, HCAR2, P4HA3, S100A2, LIMA1, PYGM, GPR34, MAOA
Column: Table5.XLSX-Table_S3-Table_S3_A_list_of_39_prognostic_DEGs
Caption: Click here for additional data file

Paper: PMC9649643
